Paper: PMC5384238 (part 2 of 2)
Source: Rummagene, which extracts columns of genes from supplementary tables. Genes are given as human symbols even where the study used another organism, and not in the table's order.

Column: srep46101-s6.xls-k_LUSC-Differentially_expressed_genes_among_relevant_pathways_in_LUSC
Caption: Supplementary Table 6
Genes (300): ADD1, ANAPC7, AURKA, AURKB, BAK1, BARD1, BID, BIRC3, BIRC5, BIRC7, BLM, BMX, BORA, BRCA1, BRCA2, BUB1, BUB1B, CBX2, CBX8, CCNA1, CCNA2, CCNB1, CCNB2, CCND3, CCNE1, CCNE2, CDC14A, CDC20, CDC25A, CDC25C, CDC45, CDC6, CDC7, CDCA5, CDCA8, CDH1, CDK1, CDK4, CDK6, CDKN1C, CDKN2A, CDT1, CENPA, CENPE, CENPF, CENPH, CENPI, CENPK, CENPL, CENPM, CENPN, CENPO, CENPP, CENPQ, CENPW, CEP152, CEP250, CEP72, CEP76, CFLAR, CHEK1, CHEK2, CKAP5, CKS1B, CLSPN, CPAP, CSF2RB, CYCS, DAPK1, DAPK2, DBF4, DHFR, DKC1, DMC1, DNA2, DSG1, DSG2, DSG3, DSN1, DSP, DTL, E2F1, E2F2, E2F3, EME1, ERCC6L, ESCO2, ESPL1, ETS1, EXO1, EZH2, FADD, FANCD2, FBXO5, FEN1, FOS, FOXM1, GADD45B, GINS1, GINS2, GINS3, GINS4, GMNN, H1-0, H1-2, H1-4, H2AC18, H2AC20, H2AX, H2AZ1, H2BC11, H2BC12, H2BC12L, H2BC15, H2BC21, H2BC5, H2BC9, H3C15, HDAC1, HDAC2, HJURP, HMGA1, HMGA2, HMGB2, IGFBP7, IL1A, IL1B, IL1R1, IL1RAP, IL3RA, IL6, INCENP, IRAK1, IRAK3, JUN, KDM6B, KIF18A, KIF20A, KIF23, KIF2C, KNL1, KNTC1, LIG1, LIN9, LMNB1, LPIN2, LPIN3, MAD2L1, MAD2L2, MAP2K6, MASTL, MCM10, MCM2, MCM3, MCM4, MCM5, MCM6, MCM7, MCM8, MIS18A, MLKL, MND1, MSH2, MSH5, MSH6, MYBL2, NCAPD2, NCAPD3, NCAPG, NCAPG2, NCAPH, NDC1, NDC80, NDE1, NEDD1, NEK2, NEK7, NFKBIA, NR4A2, NSD2, NUF2, NUP107, NUP155, NUP205, NUP210, NUP37, NUP85, NUP93, OCLN, OIP5, ORC1, ORC5, ORC6, PALB2, PARP1, PCNA, PIK3CG, PIK3R2, PIK3R5, PKMYT1, PKP1, PLK1, PLK4, PMAIP1, POLA2, POLD1, POLD2, POLE, POLE2, PPP1R12B, PPP2R3B, PRIM1, PRIM2, PRKCB, PRKCD, PRKCQ, PRKDC, PSMC3IP, PSMC4, PSMD11, PSMD14, PSMD2, PSME4, PTTG1, RAD51, RAD9A, RAE1, RANGAP1, RBBP8, RBL1, RCC2, RFC2, RFC3, RFC4, RFC5, RIPK3, RMI1, RNF168, RPA3, RPS6KA2, RRM2, RUVBL1, SFN, SGO1, SGO2, SKA1, SKP2, SMC1B, SMC2, SMC4, SMC6, SOX4, SPC24, SPC25, SPDL1, SPTAN1, SYCE2, SYCP2, SYNE1, TDP1, TERT, TEX15, TFDP1, TGFB2, TIMELESS, TIPIN, TJP1, TK2, TLR3, TLR4, TMPO, TNFRSF10C, TNFRSF10D, TOP2A, TOPBP1, TRIM28, TTK, TUBA1C, TUBA4A, TUBA4B, TUBAL3, TUBB, TUBB1, TUBB2A, TUBB2B, TUBB3, TUBB4A, TUBB8, TUBG1, TXN, TYMS, UBE2C, UBE2T, VIM, VRK1, XPC, XPO1, YWHAZ, ZWILCH, ZWINT

Column: srep46101-s6.xls-l_PRAD-Differentially_expressed_genes_among_relevant_pathways_in_PRAD
Caption: Supplementary Table 6
Genes (78): AJUBA, AURKB, BCL2, BIRC5, BUB1, BUB1B, CBX2, CBX8, CCNA2, CCNB2, CCND2, CDC20, CDC25A, CDC25C, CDC45, CDCA5, CDCA8, CENPA, CENPE, CENPF, CENPM, CENPN, CHEK1, DSG3, E2F2, ERCC6L, ESPL1, EXO1, EZH2, FOXM1, GADD45A, GADD45G, H1-4, H2AC18, H2AC20, H2BC15, H2BC26, H3C15, HJURP, ID1, IRAK3, KIF20A, KIF2C, KNL1, MCM10, MSH5, MYBL2, NCAPG, NCAPH, NEK2, NUF2, NUP210, ORC6, PKMYT1, PLK1, PPP1R12B, PRKCB, PTTG1, RAD51, REC8, RIPK3, RRM2, SGO1, SKA1, SPC24, SPC25, TGFB3, TNIK, TOP2A, TTK, TUBA4A, TUBB2A, TUBB2B, TUBB3, TUBB4A, UBE2C, UNC5A, UNC5B

Column: srep46101-s6.xls-m_STAD-Differentially_expressed_genes_among_relevant_pathways_in_STAD
Caption: Supplementary Table 6
Genes (175): ARHGAP10, ATR, AURKA, AURKB, BBC3, BCL2, BIRC5, BIRC7, BLM, BORA, BRCA1, BRCA2, BUB1, BUB1B, CBX2, CCNA2, CCNB1, CCNB2, CCNB3, CCNE1, CCNE2, CDC20, CDC25A, CDC25B, CDC25C, CDC45, CDC6, CDC7, CDCA5, CDCA8, CDK1, CDK6, CDKN1A, CDKN2A, CDKN2B, CDT1, CENPA, CENPE, CENPF, CENPH, CENPI, CENPK, CENPL, CENPN, CENPO, CENPW, CEP72, CHEK1, CHEK2, CKS1B, CLSPN, DBF4, DCC, DKC1, DNA2, DSG1, DSG3, DSN1, DSP, DTL, E2F1, E2F3, EME1, ERCC6L, ESCO2, EXO1, EZH2, FANCD2, FEN1, FOS, FOXM1, GADD45B, GADD45G, GINS1, GINS2, GINS4, GSN, H2BC11, H2BC12L, H2BC15, H2BC17, H2BC9, H3C15, HJURP, HMGA2, HSP90AA1, HSPA2, ID1, IL1A, IL6, JUN, KIF18A, KIF20A, KIF23, KIF2C, KNL1, KNTC1, LMNB1, MAD2L1, MAPK10, MAPK3, MAPT, MASTL, MCM10, MCM2, MCM4, MCM7, MCM8, MND1, MSH2, MSH4, MSH5, MYBL2, NCAPD3, NCAPG, NCAPG2, NCAPH, NDC1, NDC80, NEK2, NUF2, NUP107, OIP5, ORC1, ORC6, PCNA, PKMYT1, PKP1, PLK1, PLK4, POLD1, POLD3, POLE2, PPP1R12B, PRIM2, PRKAR2B, PRKCB, PRKDC, RAD51, RBL1, RCC2, RFC3, RFC4, RRM2, SATB1, SFN, SGO1, SGO2, SKA1, SKP2, SMC1B, SMC2, SOX4, SPC24, SPC25, SPDL1, SYCP2, SYNE1, TERT, TIMELESS, TLR3, TNFRSF10B, TOP2A, TOPBP1, TTK, TUBAL3, TUBB3, TUBB4A, TUBB6, TYMS, UBE2C, UBE2T, UNC5A, ZWILCH, ZWINT

Column: srep46101-s6.xls-n_THCA-Differentially_expressed_genes_among_relevant_pathways_in_THCA
Caption: Supplementary Table 6
Genes (46): BAX, BBC3, BCL2, BCL2L1, BID, BIRC7, CBX2, CCNA1, CCND1, CCND2, CDK5RAP2, CDKN1A, CDKN2A, CDKN2B, CDT1, CENPK, CPAP, DAPK2, DTL, E2F1, FOS, GINS2, H2AC18, HMGA2, IL1RAP, IL6, IRAK2, JUN, MAD2L2, MYBL2, PKP1, PMAIP1, PRKCQ, RAD23B, SFN, SOX4, SPC24, SYNE1, TGFB1, TGFB2, TNFRSF10B, TNFRSF10C, TNIK, TUBB3, TYMS, UNC5B

Column: srep46101-s6.xls-o_UCEC-Differentially_expressed_genes_among_relevant_pathways_in_UCEC
Caption: Supplementary Table 6
Genes (290): ABL1, ABRAXAS1, ADD1, AKT3, ANAPC11, ANAPC7, ARHGAP10, ASF1A, ATM, AURKA, AURKB, B9D2, BCL2, BIRC5, BLM, BORA, BRCA1, BRCA2, BUB1, BUB1B, CASP6, CBX2, CBX4, CBX6, CBX8, CCNA1, CCNA2, CCNB1, CCNB2, CCND1, CCND2, CCNE1, CCNE2, CDC14A, CDC20, CDC23, CDC25A, CDC25C, CDC26, CDC45, CDC6, CDC7, CDCA5, CDCA8, CDH1, CDK1, CDKN1C, CDKN2A, CDT1, CENPA, CENPC, CENPE, CENPF, CENPH, CENPI, CENPK, CENPL, CENPM, CENPN, CENPO, CENPQ, CENPW, CEP290, CEP72, CHEK1, CHEK2, CHUK, CKS1B, CLIP1, CLSPN, CSNK2B, CYCS, DAPK2, DNA2, DSG2, DSG3, DSP, DTL, E2F1, E2F2, E2F3, E2F4, EME1, ENDOG, ERCC4, ERCC5, ERCC6L, ESCO2, ESPL1, ETS1, ETS2, EXO1, EZH2, FADD, FANCD2, FAS, FBXO31, FBXW11, FEN1, FOS, FOXM1, GADD45G, GINS1, GINS2, GINS4, GMNN, GSN, H1-2, H1-4, H2AC14, H2AC18, H2AC20, H2AC6, H2AX, H2AZ1, H2BC11, H2BC12, H2BC12L, H2BC13, H2BC15, H2BC17, H2BC21, H2BC26, H2BC5, H2BC9, H3-3A, H3C15, HJURP, HMGA1, HMGA2, HSPA2, IL1A, IL1R1, IL3RA, IL6, INCENP, IRAK2, IRAK3, KAT5, KIF18A, KIF20A, KIF23, KIF2C, KNL1, KNTC1, LMNA, LMNB1, LPIN2, MAD2L1, MAP2K6, MAP3K14, MAP3K5, MAPK10, MAPK11, MAPK14, MAPK3, MAPT, MCM10, MCM2, MCM4, MCM6, MIS18A, MND1, MSH5, MYBL2, NCAPG, NCAPG2, NCAPH, NDC80, NEK2, NEK6, NEK9, NFKB1, NGF, NR4A2, NSMCE2, NUF2, NUMA1, NUP188, NUP210, NUP43, OIP5, OPTN, ORC1, ORC6, PAK2, PALB2, PARP1, PCNA, PDS5B, PIAS4, PIK3CD, PKMYT1, PKP1, PLK1, PLK4, POLE2, PPP1R12A, PPP1R12B, PPP2CA, PPP3CB, PRIM1, PRIM2, PRKACB, PRKAR1A, PRKAR1B, PRKAR2B, PSMB10, PSMB3, PSMB4, PSMB6, PSMB7, PSMB9, PSMD14, PSMD8, PSME2, PTTG1, RAB1B, RAD21, RAD51, RANGAP1, RB1, RBL2, RBX1, RCC2, REC8, RFC3, RPS27, RPS6KA1, RPS6KA2, RPS6KA3, RRM2, SATB1, SFN, SGO1, SGO2, SIRT1, SKA1, SKP2, SLX4, SMAD3, SMAD4, SMC4, SOX4, SPC24, SPC25, SPTAN1, SSNA1, SUMO1, SUN2, SYCE2, SYCP2, SYNE1, TERT, TEX15, TGFB2, TICAM1, TIMELESS, TJP1, TK2, TLR4, TMPO, TNF, TNFRSF10A, TNFRSF10C, TNRC6C, TOP2A, TOPBP1, TPR, TTK, TUBA4A, TUBB2B, TUBB3, TUBB4A, TUBB6, TUBG1, TXN, TYMS, UBE2C, UBE2D1, UBE2N, UBE2T, UBE2V2, UNC5A, UNC5B, VIM, VRK1, XPC, YWHAG, ZWINT

Column: srep46101-s9.xls-Sheet1-GeneName
Caption: Supplementary Table 9
Genes (17): AURKA, BIRC5, BRCA1, BUB1B, CDC20, CDC45, CENPA, CENPK, CHEK1, E2F3, FOS, HJURP, NCAPG, NCAPG2, PPP1R12B, SGO1, SYNE1

Column: srep46101-s5.xls-DDR-Genes
Caption: Supplementary Table 5
Genes (118): ABRAXAS1, ATM, ATR, ATRIP, BABAM1, BABAM2, BARD1, BLM, BRCA1, BRCA2, BRCC3, BTRC, CDC25A, CDC25C, CDT1, CHEK1, CHEK2, CLSPN, CUL1, CUL4A, DCLRE1B, DCLRE1C, DDB1, DNA2, DTL, EME1, ERCC1, ERCC2, ERCC3, ERCC4, ERCC5, ERCC6, ERCC8, EXO1, FANCD2, FANCM, FBXO31, H2AX, HERC2, HNRNPK, HUS1, KAT5, KAT8, LIG4, MAPK3, MAPKAPK2, MDC1, MDM2, MDM4, MLH1, MRE11, MSH2, MSH3, MSH6, MTA2, MUS81, NBN, NHEJ1, NR4A2, NSMCE2, PALB2, PARP1, PARP2, PAXIP1, PCNA, PIAS1, PIAS4, PLK1, PMS2, PRKDC, RAD1, RAD17, RAD18, RAD23B, RAD50, RAD51, RAD9A, RBBP8, RBX1, RMI1, RNF168, RNF8, RPA1, RPA2, RPA3, SIRT1, SKP1, SLX1A, SLX4, SMARCAL1, SMC1A, SMC5, SMC6, SOX4, TAOK1, TDP1, TDP2, TERF2, TIMELESS, TIPIN, TOP3A, TOPBP1, TP53BP1, TRIM28, TRIP12, UBE2N, UBE2T, UBR5, UIMC1, USP11, WEE1, XPA, XPC, XRCC1, XRCC4, XRCC5, XRCC6, YWHAE

Column: srep46101-s5.xls-Senescence-Gene
Caption: Supplementary Table 5
Genes (158): ACD, AGO1, AGO3, AGO4, ANAPC1, ANAPC10, ANAPC11, ANAPC15, ANAPC16, ANAPC2, ANAPC4, ANAPC5, ANAPC7, ASF1A, ATM, BMI1, CABIN1, CBX2, CBX4, CBX6, CBX8, CCNA1, CCNA2, CCNE1, CCNE2, CDC16, CDC23, CDC26, CDC27, CDK2, CDK4, CDK6, CDKN1A, CDKN1B, CDKN2A, CDKN2B, CDKN2C, CDKN2D, CEBPB, CXCL8, E2F1, E2F2, E2F3, EED, EHMT1, EHMT2, EP400, ERF, ETS1, ETS2, EZH2, FOS, FZR1, H1-0, H1-1, H1-2, H1-3, H1-4, H1-5, H2AB1, H2AC14, H2AC18, H2AC20, H2AC4, H2AC6, H2AC7, H2AX, H2AZ1, H2BC1, H2BC11, H2BC12, H2BC12L, H2BC13, H2BC14, H2BC15, H2BC17, H2BC21, H2BC26, H2BC3, H2BC5, H2BC9, H3-3A, H3-4, H3C1, H3C15, H4C1, HIRA, HMGA1, HMGA2, ID1, IFNB1, IGFBP7, IL1A, IL6, JUN, KAT5, KDM6B, LMNB1, MAP2K3, MAP2K4, MAP2K6, MAP2K7, MAP3K5, MAP4K4, MAPK1, MAPK10, MAPK11, MAPK14, MAPK3, MAPK7, MAPK8, MAPK9, MAPKAPK2, MAPKAPK3, MAPKAPK5, MDM2, MINK1, MOV10, MRE11, NBN, NFKB1, PHC1, PHC2, PHC3, POT1, RAD50, RB1, RBBP4, RBBP7, RELA, RING1, RNF2, RPS27A, RPS6KA1, RPS6KA2, RPS6KA3, SCMH1, SP1, STAT3, SUZ12, TERF1, TERF2, TERF2IP, TFDP1, TINF2, TNIK, TNRC6A, TNRC6B, TNRC6C, TP53, TXN, UBA52, UBB, UBC, UBE2C, UBE2D1, UBE2E1, UBN1

Column: srep46101-s5.xls-Necrosis-Gene
Caption: Supplementary Table 5
Genes (20): BIRC2, BIRC3, CASP8, CFLAR, FADD, FAS, FASLG, MLKL, RIPK1, RIPK3, RPS27A, TNFRSF10A, TNFRSF10B, TNFSF10, TRADD, TRAF2, UBA52, UBB, UBC, XIAP

Column: srep46101-s5.xls-Cell_Cylce-Genes
Caption: Supplementary Table 5
Genes (579): AAAS, ABL1, ABRAXAS1, ACD, ACTR1A, AHCTF1, AJUBA, AKAP9, ALMS1, ANAPC1, ANAPC10, ANAPC11, ANAPC13, ANAPC15, ANAPC16, ANAPC2, ANAPC4, ANAPC5, ANAPC7, ANKLE2, APEX1, ARPP19, ATM, ATR, ATRIP, AURKA, AURKB, B9D2, BABAM1, BABAM2, BANF1, BARD1, BIRC5, BLM, BLZF1, BORA, BRCA1, BRCA2, BRCC3, BTRC, BUB1, BUB1B, BUB3, CCNA1, CCNA2, CCNB1, CCNB2, CCNB3, CCND1, CCND2, CCND3, CCNE1, CCNE2, CCNH, CCP110, CDC14A, CDC14B, CDC16, CDC20, CDC23, CDC25A, CDC25B, CDC25C, CDC26, CDC27, CDC45, CDC6, CDC7, CDCA5, CDCA8, CDK1, CDK11A, CDK11B, CDK2, CDK4, CDK5RAP2, CDK6, CDK7, CDKN1A, CDKN1B, CDKN1C, CDKN2A, CDKN2B, CDKN2C, CDKN2D, CDT1, CENPA, CENPC, CENPE, CENPF, CENPH, CENPI, CENPK, CENPL, CENPM, CENPN, CENPO, CENPP, CENPQ, CENPT, CENPU, CENPW, CEP131, CEP135, CEP152, CEP164, CEP192, CEP250, CEP290, CEP41, CEP43, CEP57, CEP63, CEP70, CEP72, CEP76, CEP78, CETN2, CHEK1, CHEK2, CKAP5, CKS1B, CLASP1, CLASP2, CLIP1, CLSPN, CNEP1R1, CNTRL, COP1, CPAP, CREBBP, CSNK1D, CSNK1E, CSNK2A1, CSNK2A2, CSNK2B, CTDNEP1, CUL1, DBF4, DCTN1, DCTN2, DCTN3, DHFR, DIDO1, DKC1, DMC1, DNA2, DSN1, DYNC1H1, DYNC1I2, DYNLL1, DYRK1A, E2F1, E2F2, E2F3, E2F4, E2F5, EMD, ENSA, EP300, ERCC6L, ESCO1, ESCO2, ESPL1, FBXO5, FBXW11, FEN1, FKBP6, FOXM1, FZR1, GADD45A, GADD45B, GADD45G, GINS1, GINS2, GINS3, GINS4, GMNN, GOLGA2, GORASP1, GORASP2, GSK3B, H2AB1, H2AC14, H2AC18, H2AC20, H2AC4, H2AC6, H2AC7, H2AX, H2AZ1, H2BC1, H2BC11, H2BC12, H2BC12L, H2BC13, H2BC14, H2BC15, H2BC17, H2BC21, H2BC26, H2BC3, H2BC5, H2BC9, H3-3A, H3-4, H3C1, H3C15, H4C1, HAUS2, HDAC1, HDAC2, HDAC8, HERC2, HJURP, HSP90AA1, HSPA2, HUS1, INCENP, ITGB3BP, KAT5, KIF18A, KIF20A, KIF23, KIF2A, KIF2B, KIF2C, KMT5A, KNL1, KNTC1, LEMD2, LEMD3, LIG1, LIN37, LIN52, LIN54, LIN9, LMNA, LMNB1, LPIN1, LPIN2, LPIN3, MAD1L1, MAD2L1, MAD2L2, MAPK1, MAPK3, MAPRE1, MASTL, MAU2, MAX, MCM10, MCM2, MCM3, MCM4, MCM5, MCM6, MCM7, MCM8, MCPH1, MDC1, MDM2, MIS12, MIS18A, MIS18BP1, MLH1, MLH3, MNAT1, MND1, MRE11, MSH4, MSH5, MYBL2, MYC, NBN, NCAPD2, NCAPD3, NCAPG, NCAPG2, NCAPH, NCAPH2, NDC1, NDC80, NDE1, NDEL1, NEDD1, NEK2, NEK6, NEK7, NEK9, NHP2, NINL, NIPBL, NPM1, NSD2, NSL1, NUDC, NUF2, NUMA1, NUP107, NUP133, NUP153, NUP155, NUP160, NUP188, NUP205, NUP210, NUP214, NUP35, NUP37, NUP42, NUP43, NUP50, NUP54, NUP58, NUP62, NUP85, NUP88, NUP93, NUP98, ODF2, OFD1, OIP5, OPTN, ORC1, ORC2, ORC3, ORC4, ORC5, ORC6, PAFAH1B1, PCM1, PCNA, PCNT, PDS5A, PDS5B, PHF8, PIAS4, PKMYT1, PLK1, PLK4, PMF1, POLA1, POLA2, POLD1, POLD2, POLD3, POLD4, POLE, POLE2, POM121, POM121C, POT1, PPP1CB, PPP1CC, PPP1R12A, PPP1R12B, PPP2CA, PPP2CB, PPP2R1A, PPP2R1B, PPP2R2A, PPP2R2D, PPP2R3B, PPP2R5A, PPP2R5B, PPP2R5C, PPP2R5D, PPP2R5E, PRDM9, PRIM1, PRIM2, PRKACA, PRKAR2B, PRKCA, PRKCB, PRKDC, PSMA1, PSMA2, PSMA3, PSMA4, PSMA5, PSMA6, PSMA7, PSMA8, PSMB1, PSMB10, PSMB11, PSMB2, PSMB3, PSMB4, PSMB5, PSMB6, PSMB7, PSMB8, PSMB9, PSMC1, PSMC2, PSMC3, PSMC3IP, PSMC4, PSMC5, PSMC6, PSMD1, PSMD10, PSMD11, PSMD12, PSMD13, PSMD14, PSMD2, PSMD3, PSMD4, PSMD5, PSMD6, PSMD7, PSMD8, PSMD9, PSME1, PSME2, PSME3, PSME4, PSMF1, PTTG1, PTTG2, RAB1A, RAB1B, RAB2A, RAB8A, RAD1, RAD17, RAD21, RAD50, RAD51, RAD51C, RAD9A, RAD9B, RAE1, RANBP2, RANGAP1, RB1, RBBP4, RBBP7, RBBP8, RBL1, RBL2, RBX1, RCC2, REC8, RFC1, RFC2, RFC3, RFC4, RFC5, RNF168, RNF8, RPA1, RPA2, RPA3, RPA4, RPS27, RPS27A, RRM2, RSF1, RUVBL1, RUVBL2, SDCCAG8, SEC13, SEH1L, SET, SFI1, SFN, SGO1, SGO2, SKA1, SKA2, SKP1, SKP2, SMAD2, SMAD3, SMAD4, SMARCA5, SMC1A, SMC1B, SMC2, SMC3, SMC4, SPC24, SPC25, SPDL1, SPO11, SSNA1, STAG1, STAG2, STAG3, SUMO1, SUN1, SUN2, SYCE1, SYCE2, SYCP1, SYCP2, SYCP3, SYNE1, SYNE2, TAOK1, TERF1, TERF2, TERF2IP, TERT, TEX12, TEX15, TFDP1, TFDP2, TGFB1, TGFB2, TGFB3, TINF2, TK2, TMPO, TOP2A, TOP3A, TP53, TP53BP1, TPR, TTK, TUBA1A, TUBA1B, TUBA1C, TUBA3C, TUBA3E, TUBA4A, TUBA4B, TUBA8, TUBAL3, TUBB, TUBB1, TUBB2A, TUBB2B, TUBB3, TUBB4A, TUBB4B, TUBB6, TUBB8, TUBG1, TUBG2, TUBGCP2, TUBGCP3, TUBGCP4, TUBGCP5, TUBGCP6, TYMS, UBA52, UBB, UBC, UBE2C, UBE2D1, UBE2E1, UBE2I, UBE2N, UBE2V2, UIMC1, USO1, VRK1, VRK2, WAPL, WEE1, WEE2, WRAP53, XPO1, YWHAB, YWHAE, YWHAG, YWHAH, YWHAQ, YWHAZ, ZBTB17, ZW10, ZWILCH, ZWINT

Column: srep46101-s5.xls-Apoptosis-Gene
Caption: Supplementary Table 5
Genes (212): ACIN1, ADD1, AIFM1, AKT1, AKT2, AKT3, APAF1, APC, APPL1, ARHGAP10, ATM, BAD, BAK1, BAX, BBC3, BCAP31, BCL2, BCL2L1, BCL2L11, BID, BIRC2, BIRC3, BIRC7, BMF, BMX, CAPN1, CAPN2, CASP10, CASP12, CASP3, CASP6, CASP7, CASP8, CASP9, CD14, CDH1, CFLAR, CHUK, CLSPN, CSF2RB, CTNNB1, CYCS, DAPK1, DAPK2, DAPK3, DBNL, DCC, DFFA, DFFB, DIABLO, DNM1L, DSG1, DSG2, DSG3, DSP, DYNLL1, DYNLL2, E2F1, ENDOG, FADD, FAS, FASLG, FNTA, GAS2, GSN, GZMB, H1-0, H1-1, H1-2, H1-3, H1-4, H1-5, HMGB1, HMGB2, IKBKB, IKBKG, IL1A, IL1B, IL1R1, IL1RAP, IL3, IL3RA, IRAK1, IRAK2, IRAK3, IRAK4, KPNA1, KPNB1, LMNA, LMNB1, LY96, MAGED1, MAP3K14, MAPK8, MAPT, MYD88, NFKB1, NFKBIA, NGF, NMT1, NTRK1, OCLN, PAK2, PIK3CA, PIK3CB, PIK3CD, PIK3CG, PIK3R1, PIK3R2, PIK3R3, PIK3R5, PKP1, PLEC, PMAIP1, PPP3CA, PPP3CB, PPP3CC, PPP3R1, PPP3R2, PRKACA, PRKACB, PRKACG, PRKAR1A, PRKAR1B, PRKAR2A, PRKAR2B, PRKCD, PRKCQ, PSMA1, PSMA2, PSMA3, PSMA4, PSMA5, PSMA6, PSMA7, PSMA8, PSMB1, PSMB10, PSMB11, PSMB2, PSMB3, PSMB4, PSMB5, PSMB6, PSMB7, PSMB8, PSMB9, PSMC1, PSMC2, PSMC3, PSMC4, PSMC5, PSMC6, PSMD1, PSMD10, PSMD11, PSMD12, PSMD13, PSMD14, PSMD2, PSMD3, PSMD4, PSMD5, PSMD6, PSMD7, PSMD8, PSMD9, PSME1, PSME2, PSME3, PSME4, PSMF1, PTK2, RELA, RIPK1, ROCK1, RPS27A, SATB1, SFN, SPTAN1, STK24, STK26, TFDP1, TICAM1, TICAM2, TJP1, TJP2, TLR3, TLR4, TNF, TNFRSF10A, TNFRSF10B, TNFRSF10C, TNFRSF10D, TNFRSF1A, TNFSF10, TP53, TRADD, TRAF2, UBA52, UBB, UBC, UNC5A, UNC5B, VIM, XIAP, YWHAB, YWHAE, YWHAG, YWHAH, YWHAQ, YWHAZ

Column: srep46101-s5.xls-Telomeres-Gene
Caption: Supplementary Table 5
Genes (59): ACD, APEX1, DKC1, DNA2, FEN1, H2AB1, H2AC14, H2AC18, H2AC20, H2AC4, H2AC6, H2AC7, H2AX, H2AZ1, H2BC1, H2BC11, H2BC12, H2BC12L, H2BC13, H2BC14, H2BC15, H2BC17, H2BC21, H2BC26, H2BC3, H2BC5, H2BC9, H3-4, H4C1, LIG1, NHP2, PCNA, POLA1, POLA2, POLD1, POLD2, POLD3, POLD4, POLE, POLE2, POT1, PRIM1, PRIM2, RFC1, RFC2, RFC3, RFC4, RFC5, RPA1, RPA2, RPA3, RUVBL1, RUVBL2, TERF1, TERF2, TERF2IP, TERT, TINF2, WRAP53

Column: srep46101-s5.xls-DNA_Replication-Gene
Caption: Supplementary Table 5
Genes (106): APEX1, CCNA1, CCNA2, CDC45, CDC6, CDC7, CDK2, CDKN1A, CDKN1B, CDT1, DBF4, DNA2, E2F1, E2F2, E2F3, FEN1, FZR1, GINS1, GINS2, GINS3, GINS4, GMNN, LIG1, MCM10, MCM2, MCM3, MCM4, MCM5, MCM6, MCM7, MCM8, ORC1, ORC2, ORC3, ORC4, ORC5, ORC6, PCNA, POLA1, POLA2, POLD1, POLD2, POLD3, POLD4, POLE, POLE2, PRIM1, PRIM2, PSMA1, PSMA2, PSMA3, PSMA4, PSMA5, PSMA6, PSMA7, PSMA8, PSMB1, PSMB10, PSMB11, PSMB2, PSMB3, PSMB4, PSMB5, PSMB6, PSMB7, PSMB8, PSMB9, PSMC1, PSMC2, PSMC3, PSMC4, PSMC5, PSMC6, PSMD1, PSMD10, PSMD11, PSMD12, PSMD13, PSMD14, PSMD2, PSMD3, PSMD4, PSMD5, PSMD6, PSMD7, PSMD8, PSMD9, PSME1, PSME2, PSME3, PSME4, PSMF1, RB1, RFC1, RFC2, RFC3, RFC4, RFC5, RPA1, RPA2, RPA3, RPA4, RPS27A, UBA52, UBB, UBC

Column: srep46101-s8.xls-Sheet1-GeneName
Caption: Supplementary Table 8
Genes (28): AURKA, AURKB, BIRC5, BRCA1, BUB1B, CCNE1, CDC20, CDC45, CENPA, CENPK, CHEK1, E2F3, EZH2, FOS, HJURP, HMGA2, KIF20A, KNL1, MCM2, NCAPG, NCAPG2, PKMYT1, PPP1R12B, PRKAR2B, SGO1, SPC24, SYNE1, TOP2A
